Paper: PMC4811380
Source: Rummagene, which extracts columns of genes from supplementary tables. Genes are given as human symbols even where the study used another organism, and not in the table's order.

Column: supp_1.4.e28_Table_e-2.docx-0-Gene
Caption: Data Supplement
Genes (16): CACNA1E HCN1 HCN2 HCN3 HCN4 KCNA1 KCNE2 KCNH2 KCNQ1 KCNQ2 PRRT2 RYR2 SCN1A SCN5A SCN8A SENP2

Column: supp_1.4.e28_Table_e-2.docx-0-Protein
Caption: Data Supplement
Genes (9): CACNA1E HCN1 HCN2 KCNH2 KCNQ1 PRRT2 SCN1A SCN5A SCN8A
